Gene lists read by software from the paper's tables and supplementary files (Rummagene). Names were converted to human gene symbols, whatever the organism studied; row order is not kept.

Genes (5): ATP5PF, F2, F3, F5, F7
Column: v1.xml-Table_1-Sample; v1.xml-Table_2-Sample

Paper: PMC13709063
